Gene lists read by software from the paper's tables and supplementary files (Rummagene). Names were converted to human gene symbols, whatever the organism studied; row order is not kept.

Genes (6): SLC24A4, OCA2, TYR, IRF4, HERC2, SLC45A2
Column: 414_2016_Article_1388.nxml--Gene
Caption: Firstly, independent effects of seven individual variables were examined in univariate association analyses. Position rs1**2**  Logistic regression association testing between six IrisPlex SNPs, gender and eye colourp valueHERC2OCA2SLC24A4SLC45A2TYRIRF4–

Paper: PMC4912978
